Paper: PMC7676928
Gene lists read by software from the paper's tables and supplementary files (Rummagene). Names were converted to human gene symbols, whatever the organism studied; row order is not kept.

Column: ECAM2020-9810709.nxml--Node
Caption: including the DC and BC, were analyzed by a network analyzer in Cytoscape 3.7.2 (**Table 3**)  The topological parameters of the C-T-P networkQuercetinLuteolinKaempferolBeta-sitosterolStigmasterolMorinDelphinidinVulgaxanthin-ISpinasterolPoriferasterol monoglucoside_qtStigmast-7-enolPIK3CGMAPK1MAPK14TNFPTGS2ESR1JUNNOS2MAPK8EGFRGSK3BCDK2BCL2NOS3TP53IL6VEGFAEGFIFNGVCAM1CDK4IL2METCHEK1HTR2ACCL2SELEMMP2CDK1PLAUADRA1AMMP3CTSDPTGER3PI3K-Akt signaling pathwayTNF signaling pathwayHIF-1 signaling pathwayT Cell receptor signaling pathwaySphingolipid signaling pathwayMAPK signaling pathwayToll-like receptor signaling pathwayRap1 signaling pathwayRas signaling pathwayNOD-like receptor signaling pathwayVEGF signaling pathwayGnRH signaling pathwayCalcium signaling pathwayp53 signaling pathwayNF-kappa B signaling pathwayThyroid hormone signaling pathwayApoptosisB-cell receptor signaling pathwayNatural killer cell mediated cytotoxicityInflammatory mediator regulation of TRP channels
Genes (34): ADRA1A, BCL2, CCL2, CDK1, CDK2, CDK4, CHEK1, CTSD, EGF, EGFR, ESR1, GSK3B, HTR2A, IFNG, IL2, IL6, JUN, MAPK1, MAPK14, MAPK8, MET, MMP2, MMP3, NOS2, NOS3, PIK3CG, PLAU, PTGER3, PTGS2, SELE, TNF, TP53, VCAM1, VEGFA
